Source: Rummagene, which extracts columns of genes from supplementary tables. Genes are given as human symbols even where the study used another organism, and not in the table's order.

Genes (291): ADAM12 ADAMTS14 ADIPOQ ADRB3 AICDA AKR1B10 AMER2 ANKRD66 ANXA13 APCDD1L APOA4 ARSF ARSI ASPN ATP2B3 AZU1 BANF2 BIRC7 BTBD17 C1QTNF3 C3orf80 C4orf17 CABCOCO1 CALCA CALCB CAPN8 CARTPT CASR CCKAR CCL11 CCL17 CCL22 CCN4 CCN5 CD177 CD1A CDH19 CDKN2A CEACAM8 CGB5 CHAT CHRNA4 CIB4 CIDEC CLCA2 CNMD CNTN1 COL10A1 COL11A1 COL12A1 COL1A1 COL1A2 COL3A1 COL5A1 COL5A2 COL6A3 COL9A3 CORIN CPN2 CRCT1 CSAG1 CSRP3 CTHRC1 CTNND2 CUX2 CXCL1 CXCL5 CYP26A1 DIPK1C DMRTB1 DRD5 DRP2 ELANE EPYC FAM163A FAM25A FAP FAT3 FBLN1 FCRLB FER1L6 FGA FGB FGF19 FGF21 FGF5 FLRT1 FUT9 GALNT5 GCGR GDF6 GJA3 GLDC GNAT3 GNLY GPR142 GPRC6A GRP GUCA1A HAS1 HOXC10 HOXC8 HS3ST4 IBSP IGFL1 IGFL3 IGLL1 IGLL5 IL11 IL21 IL22RA2 IL36A IL36G IL37 INSM2 INSRR INSYN2B IRX6 ISL1 ITGBL1 IVL KCNA2 KCNJ3 KCNJ6 KERA KIF19 KIF1A KIF5C KLK15 KLK8 KRT34 KRT6A KRT6C KRT71 KRT75 KRT79 KRT85 LCE1B LCE1C LCN1 LEFTY2 LIPK LMOD2 LMX1B LOX LRRC15 LRRTM4 LUM MATN3 MCEMP1 MEGF10 MFAP5 MLN MLNR MME MMEL1 MMP10 MMP11 MMP13 MMP27 MMP3 MMP7 MROH2A MT1G MT1H MUC21 MYBPH MYH1 MYH2 MYH8 MYL1 MYOG MZB1 NKX3-2 NMU NPPC NPY NRAP NTMT2 NWD2 NYAP2 OCA2 OGN OMD OR52E8 PAX1 PDZK1IP1 PI3 PITX2 PLPP4 PLPPR5 PODNL1 POSTN POU2AF2 PPBP PPP2R2C PPY PRAMEF17 PRRT4 PSG3 PSG6 PSG7 PSG9 PTPRN PVALB RALYL RETN RFPL4B RGS8 RP1 RPH3A RTL3 S100A2 S100A4 S100A9 SAA1 SAA2 SAA2-SAA4 SAA4 SACK1A SEMA3D SEMG1 SERPINA11 SERPINA12 SERPINA6 SERPINB11 SERPINB2 SERPINB4 SERPINB7 SFRP1 SFRP2 SFRP4 SFRP5 SFTPA1 SFTPA2 SFTPC SH3GL2 SLC14A2 SLC18A3 SLC19A3 SLC24A2 SLC35D3 SLC5A7 SLC6A17 SLITRK2 SLN SLPI SLURP1 SMYD1 SORCS3 SOST SOX3 SPAG11A SPAG6 SPOCD1 SPON1 SPRR1A SPRR1B SPRR2D SPRR2F SPRR3 SPSB4 SRD5A2 SRPX2 SRRM4 SST SYCE1 SYT1 TBATA TCN1 TERT THBS2 TMEM179 TMPRSS11E TNFSF4 UMOD VCAN VTCN1 WFDC10B WFDC6 WIF1 WNT2 WNT7A WT1 XDH XG ZDHHC22 ZIC1 ZIC4 ZNF469 ZNF536
Column: 7488708.f2.docx-2-Ensembl_ID; 7488708.f2.docx-2-Symbol
Caption: Table S1: the MACIS (Metastases, Age, Completeness of resection, Invasion, and Size) prognostic scoring table for papillary thyroid cancer. Table S2: the detailed clinical characteristics of the 107 papillary thyroid cancer patients. Table S3: the list of differentially expressed mRNA by comparing the stage III_IV group with the stage I_II group. Table S4: the list of differentially expressed miRNA by comparing the stage III_IV group with the stage I_II group. Table S5: the 16 putative target genes of hsa-miR-206 ranked according to the log2 fold change of the expression level between the stage III_IV group and the stage I_II group. Table S6: the 16 putative target genes of hsa-miR-206 ranked according to the binding energy between hsa-miR-206 and the targets. Table S7: the list of transcription factors obtained from the Human TFDB database  Click here for additional data file

Genes (16): AMER2 ATP2B3 CALCB GDF6 HS3ST4 KIF5C KRT85 LMX1B MT1G MT1H RPH3A SEMA3D SFRP1 SFTPC SRRM4 ZDHHC22
Column: 7488708.f2.docx-4-Symbol; 7488708.f2.docx-5-Gene_Symbol

Genes (274): ADNP AIRE ALX1 ALX3 ARID3A ASCL2 ATF2 ATF5 ATOH1 ATOH8 BACH2 BARHL1 BCL11B BHLHE22 BHLHE23 BORCS8-MEF2B CARHSP1 CCDC169-SOHLH2 CDX2 CDX4 CEBPD CPHXL CREB3L1 CREB3L3 CSRNP3 DMRT2 DMRTA1 DMRTB1 E2F7 EBF3 EBF4 EGR3 EMX1 EOMES ETV5 FEZF1 FOSL1 FOXD4 FOXE1 FOXE3 FOXJ1 FOXN4 FOXQ1 FOXR2 GATA2 GATA3 GLMP GMEB1 GRHL1 GRHL3 GSX2 GZF1 HES4 HES5 HEY1 HIC2 HIF3A HMBOX1 HMGB2 HNF1B HOMEZ HOXA11 HOXA13 HOXA6 HOXA9 HOXB1 HOXB7 HOXD8 HOXD9 HSF2 ID2 ID4 IKZF4 IRF3 IRF4 IRF7 IRX4 ISL2 KLF11 LCORL LHX6 LMX1A LYL1 MAFB MAFG MECOM MECP2 MEOX1 MEOX2 MKX MTF1 MXD1 MYB MYT1 NEUROD6 NFAT5 NFE2 NFXL1 NFYC NKX1-1 NKX6-1 NKX6-2 NOBOX NR2F1 NR3C1 OLIG2 OVOL1 OVOL3 PAX5 PAX6 PAX7 PAX8 PBRM1 PIAS2 PIAS4 PLAG1 POU1F1 POU3F3 POU5F2 PRDM13 PRDM15 PROP1 PROX2 PRRX2 PTF1A RARA RAX2 RBPJL RELA RFX5 RUNX2 SAMD11 SIM1 SIX5 SMAD2 SMAD3 SMAD7 SNAI3 SOX10 SOX14 SOX30 SP1 SP2 SPIB SRF ST18 TBR1 TBX1 TBX2 TBX22 TBX6 TBXT TCF15 TCF4 TERF2 TFAM TFAP4 TFCP2L1 TFDP1 TFDP2 THAP2 THAP4 THAP5 TLX3 TP63 TSC22D4 TSHZ1 USF1 VEZF1 VSX2 WIZ WT1 XBP1 YBX2 YBX3 YY2 ZBED2 ZBED4 ZBTB10 ZBTB18 ZBTB25 ZBTB47 ZBTB49 ZFP2 ZFP69B ZGLP1 ZIC2 ZIC4 ZIC5 ZKSCAN3 ZMIZ2 ZNF117 ZNF138 ZNF143 ZNF155 ZNF16 ZNF165 ZNF19 ZNF195 ZNF2 ZNF211 ZNF22 ZNF224 ZNF225 ZNF226 ZNF234 ZNF26 ZNF260 ZNF266 ZNF267 ZNF280B ZNF282 ZNF283 ZNF286A ZNF304 ZNF317 ZNF391 ZNF43 ZNF438 ZNF442 ZNF445 ZNF449 ZNF45 ZNF468 ZNF469 ZNF486 ZNF512 ZNF512B ZNF513 ZNF518A ZNF540 ZNF543 ZNF547 ZNF556 ZNF562 ZNF567 ZNF579 ZNF580 ZNF592 ZNF595 ZNF607 ZNF613 ZNF615 ZNF621 ZNF625 ZNF648 ZNF649 ZNF654 ZNF669 ZNF674 ZNF679 ZNF680 ZNF687 ZNF689 ZNF692 ZNF70 ZNF700 ZNF705A ZNF710 ZNF718 ZNF75A ZNF75D ZNF773 ZNF777 ZNF786 ZNF787 ZNF808 ZNF837 ZNF841 ZNF93 ZSCAN10 ZSCAN20 ZSCAN5A ZXDA
Column: 7488708.f2.docx-6-ZBTB8B

Genes (272): AFF4 AHR ALX4 ANHX ARID1B ARID2 ASCL4 ATF3 ATF4 ATF7 BACH1 BARHL2 BATF2 BAZ2A BMAL2 BNC1 CDC5L CEBPG CREB3L4 CSRNP2 CTCF DBX1 DLX3 DLX4 DNAJC2 DUX4 DUXB E2F2 E2F3 E2F5 E2F6 EGR1 ELF1 ELF4 ELK1 ERF ETV3 ETV3L ETV7 FIZ1 FOSL2 FOXA3 FOXC1 FOXD4L4 FOXI3 FOXJ3 FOXR1 GATA5 GFI1 GLI1 GLI4 GMEB2 GSC GTF2I HAND1 HAND2 HBP1 HDX HES2 HEY2 HHEX HINFP HIVEP1 HIVEP3 HLF HMGB3 HMGXB4 HNF1A HOXA3 HOXA7 HOXB3 HOXB8 HOXB9 HOXC11 HOXD3 IKZF1 IRF9 IRX5 KLF14 KLF17 KMT2C L3MBTL1 L3MBTL4 LCOR LHX4 LHX8 LIN28A MBD3 MEF2A MGA MIER3 MLXIP MNT MSX1 MSX2 MYSM1 NANOGP8 NCOA1 NEUROD2 NEUROG1 NFIC NKX2-1 NKX2-3 NKX2-8 NR2E1 NR2F2 NR4A2 NR5A1 NR5A2 PAX9 PIAS3 PKNOX2 PPARG PRDM8 PRDM9 PROX1 PRRX1 RCOR1 RFX7 RFX8 RHOXF1 RORC SATB2 SCX SHOX2 SIX3 SMAD9 SMARCA1 SOX13 SOX3 SP140 SP6 SSRP1 STAT4 STAT5A SUB1 TBX10 TBX20 TBX4 TCF12 TCF21 TCF24 TCFL5 TEAD2 TFDP3 TFE3 TFEB TGIF2 THAP3 THAP9 THRA TLX1 TRPS1 TSC22D2 TUB TULP1 TWIST1 UBP1 UBTF UNCX YBX1 ZBTB1 ZBTB14 ZBTB24 ZBTB26 ZBTB37 ZBTB42 ZBTB7A ZEB2 ZFHX4 ZFP36L1 ZFP36L2 ZFP37 ZFP41 ZFP57 ZFP69 ZHX2 ZHX3 ZIM2 ZKSCAN1 ZKSCAN2 ZNF10 ZNF101 ZNF107 ZNF114 ZNF133 ZNF174 ZNF177 ZNF181 ZNF197 ZNF20 ZNF215 ZNF217 ZNF219 ZNF230 ZNF232 ZNF233 ZNF264 ZNF277 ZNF28 ZNF284 ZNF292 ZNF3 ZNF302 ZNF319 ZNF320 ZNF334 ZNF337 ZNF33B ZNF34 ZNF367 ZNF396 ZNF41 ZNF410 ZNF418 ZNF426 ZNF429 ZNF439 ZNF441 ZNF470 ZNF480 ZNF485 ZNF491 ZNF492 ZNF502 ZNF530 ZNF532 ZNF548 ZNF549 ZNF560 ZNF564 ZNF568 ZNF571 ZNF583 ZNF584 ZNF587 ZNF594 ZNF599 ZNF614 ZNF616 ZNF626 ZNF639 ZNF644 ZNF653 ZNF655 ZNF660 ZNF667 ZNF691 ZNF705B ZNF71 ZNF713 ZNF717 ZNF723 ZNF726 ZNF732 ZNF74 ZNF747 ZNF749 ZNF783 ZNF805 ZNF823 ZNF83 ZNF84 ZNF878 ZNF880 ZNF888 ZNF92 ZSCAN1 ZSCAN12 ZSCAN18 ZSCAN31 ZSCAN32
Column: 7488708.f2.docx-6-HSFX1

Genes (274): AEBP2 AFF1 AFF3 ARGFX ARID3B ARID5B ARNT ARNT2 ARX ASCL1 ATF6B BARX1 BATF BCL6 BCL6B BNC2 CAMTA1 CAMTA2 CREB3 CSDC2 CTCFL CUX2 DBP DDIT3 DMRTC1 DMTF1 E4F1 ELF2 ELK3 EMX2 ESRRA ETV4 ETV6 FERD3L FEV FOS FOXA1 FOXB2 FOXD1 FOXD3 FOXD4L1 FOXD4L6 FOXO4 FOXP3 FOXS1 GATA6 GCM1 GLIS3 GSC2 GTF2IRD2B HES1 HEYL HIVEP2 HLX HMGB4 HOPX HOXA10 HOXA2 HOXC13 HOXC6 HOXC9 HOXD1 HOXD11 HOXD4 HSF5 IKZF2 IRF1 IRX3 ISL1 JDP2 JUN KLF10 KLF12 KLF16 KLF2 KLF3 KLF4 KLF5 LEF1 LEUTX LHX3 LHX5 LHX9 LIN28B LMX1B LRRFIP2 MAEL MBD1 MEF2C MIER1 MIS18BP1 MNX1 MTA1 MTA3 MYCL MYCN MYF5 MYOG NCOR2 NFATC3 NFATC4 NFE2L1 NFE2L3 NFIL3 NFX1 NFYB NKX2-5 NKX3-1 NKX6-3 NOTO NR1H2 NR1H3 NR1H4 NR6A1 NRF1 NRL NSD2 ONECUT1 ONECUT3 OTP PAX2 PBX4 PEG3 PIAS1 PITX2 PITX3 POU2F2 POU4F1 POU4F3 POU5F1B PRDM16 RARB RCOR2 RCOR3 REL RFX2 RXRG SALL4 SMARCC1 SNAI1 SNAPC4 SOHLH1 SOHLH2 SOX11 SOX4 SOX6 SOX8 SP5 SP9 SPI1 SREBF1 SREBF2 STAT2 STAT3 TAL2 TCF7L2 TEAD1 TFAP2B TFEC THAP7 THRB TOX4 TPRX1 TRERF1 TSC22D3 UBTFL1 USF2 VDR VENTX ZBTB16 ZBTB22 ZBTB34 ZBTB44 ZFAT ZFHX3 ZFP28 ZFP3 ZFP90 ZIC3 ZKSCAN4 ZKSCAN5 ZKSCAN7 ZKSCAN8 ZNF100 ZNF132 ZNF141 ZNF148 ZNF169 ZNF175 ZNF18 ZNF200 ZNF205 ZNF212 ZNF214 ZNF222 ZNF229 ZNF23 ZNF248 ZNF251 ZNF254 ZNF281 ZNF285 ZNF30 ZNF316 ZNF32 ZNF322 ZNF324B ZNF331 ZNF343 ZNF345 ZNF347 ZNF35 ZNF354A ZNF354B ZNF358 ZNF382 ZNF408 ZNF431 ZNF432 ZNF444 ZNF460 ZNF473 ZNF484 ZNF496 ZNF507 ZNF510 ZNF519 ZNF525 ZNF526 ZNF529 ZNF546 ZNF550 ZNF551 ZNF559 ZNF559-ZNF177 ZNF570 ZNF572 ZNF575 ZNF581 ZNF597 ZNF605 ZNF606 ZNF620 ZNF627 ZNF652 ZNF658 ZNF668 ZNF675 ZNF677 ZNF681 ZNF684 ZNF69 ZNF695 ZNF707 ZNF737 ZNF761 ZNF772 ZNF774 ZNF775 ZNF778 ZNF79 ZNF790 ZNF792 ZNF793 ZNF799 ZNF800 ZNF85 ZNF860 ZNF865 ZNF875 ZNF883 ZNF91 ZSCAN5B ZSCAN5C
Column: 7488708.f2.docx-6-TERF1

Genes (265): ADNP2 AFF2 AHRR AKNA AR ASCL5 ATF1 BCL11A BCLAF1 BHLHA9 BHLHE40 BMAL1 CAPN15 CBFB CEBPA CEBPE CENPA CENPT CREB5 CREBL2 CSRNP1 CUX1 DBX2 DLX6 DMRT3 DMRTA2 DPRX E2F8 EHF EN2 ERG ESR1 FOSB FOXB1 FOXD2 FOXD4L3 FOXD4L5 FOXF2 FOXG1 FOXJ2 FOXM1 FOXO6 FOXP2 FOXP4 GABPA GABPB1 GFI1B GLIS1 GPBP1 GTF2IRD1 HES3 HES7 HESX1 HIC1 HIF1A HMX3 HNF4G HOXA5 HOXB13 HOXC4 HOXC8 HSF1 HSFX4 HSFY1 HSFY2 IKZF3 IKZF5 INSM1 IRF8 IRX2 JAZF1 JUNB KHSRP KLF13 KLF15 KLF18 KLF9 LBX2 LITAF LTF MAF MAFF MAFK MAZ MBD2 MEF2B MEIOSIN MEIS1 MESP1 MIXL1 MLLT10 MTA2 MXD3 MYBL1 MYC MYEF2 MYNN MYRF MYRFL MYT1L NANOG NANOGNB NCOR1 NEUROD4 NFKB2 NHLH2 NKX1-2 NKX2-2 NPAS1 NPAS4 NR0B2 NR1I2 NR2F6 NR3C2 OVOL2 PARP12 PAX4 PHOX2A PLAGL2 PMS1 POU2F3 POU3F2 POU4F2 POU5F1 POU6F2 PRDM11 PRDM4 PRDM5 RELB RFX3 RFX6 RFXANK RHOXF2 RLF RORA RORB RUNX1 RXRA SCRT2 SEBOX SHOX SIX2 SIX6 SMAD6 SMARCE1 SOX1 SOX17 SOX5 SOX7 SP3 SP7 SPIC SRY STAT5B TAX1BP1 TBX15 TBX18 TBX3 TBX5 TCF23 TEAD4 TERB1 TFB1M TGIF2LY THAP1 THAP10 THAP12 TLX2 TOX2 TOX3 TP73 TSHZ2 TULP4 WDHD1 ZBTB11 ZBTB17 ZBTB20 ZBTB32 ZBTB39 ZBTB4 ZBTB43 ZBTB45 ZBTB46 ZFHX2 ZFP14 ZFP64 ZFP92 ZFPM2 ZHX1 ZMIZ1 ZNF135 ZNF142 ZNF146 ZNF160 ZNF184 ZNF189 ZNF207 ZNF24 ZNF25 ZNF250 ZNF256 ZNF263 ZNF268 ZNF275 ZNF280C ZNF300 ZNF324 ZNF33A ZNF341 ZNF350 ZNF362 ZNF384 ZNF394 ZNF398 ZNF404 ZNF407 ZNF415 ZNF420 ZNF430 ZNF440 ZNF461 ZNF471 ZNF48 ZNF483 ZNF490 ZNF497 ZNF506 ZNF516 ZNF524 ZNF534 ZNF536 ZNF544 ZNF563 ZNF566 ZNF569 ZNF57 ZNF573 ZNF578 ZNF587B ZNF624 ZNF630 ZNF662 ZNF665 ZNF670 ZNF671 ZNF682 ZNF705D ZNF708 ZNF711 ZNF736 ZNF740 ZNF764 ZNF766 ZNF771 ZNF789 ZNF81 ZNF836 ZNF844 ZNF846 ZNF850 ZNF852 ZNF99 ZSCAN29 ZSCAN30 ZSCAN4
Column: 7488708.f2.docx-6-PRDM12

Genes (272): ARID3C ARID4A ARID5A ASCL3 ATMIN ATOH7 BARX2 BATF3 BAZ2B BBX BHLHA15 BHLHE41 BSX CCDC88A CDX1 CEBPB CREB1 CREB3L2 CREBZF CREM CRX CSDE1 DACH1 DEAF1 DLX1 DLX2 DMBX1 DNAJC1 DRGX DUXA EBF1 EBF2 EGR2 EGR4 ELK4 EN1 ETV1 ETV2 FEZF2 FIGLA FOXA2 FOXC2 FOXH1 FOXI2 FOXK1 FOXL2 FOXN1 FOXN3 FOXO1 FOXO3 GATA1 GATA4 GATAD2B GBX1 GCFC2 GLI3 GLIS2 GRHL2 GSX1 GTF3A HMG20B HMGA2 HMX2 HOXA1 HOXB2 HOXB4 HOXC10 HOXC12 HOXD10 ID1 ID3 IRF2 IRF5 ISX KLF1 KLF7 KLF8 LHX1 LHX2 MAFA MAX MBD4 MEF2D MEIS2 MEIS3 MESP2 MLX MLXIPL MSC MSGN1 MYBL2 MYOD1 NEUROD1 NEUROG2 NFATC2 NFIA NKX2-4 NR2C2 OLIG1 ONECUT2 OSR2 OTX1 OTX2 PAX1 PAX3 PDX1 PGR PHOX2B PITX1 PLAGL1 POU2F1 POU3F4 POU6F1 PPARD PRDM1 PRDM10 RAX RBPJ REST RFX1 RFX4 RREB1 SALL1 SALL3 SATB1 SCRT1 SETDB1 SIM2 SIX1 SMAD1 SMAD5 SMARCC2 SOX18 SOX21 SP100 SP110 SP140L SP4 SPDEF STAT6 TADA2A TADA2B TCF3 TCF7L1 TEAD3 TFAP2D TFAP2E TFCP2 TGIF1 TGIF2LX THAP11 THAP6 TOX TSC22D1 TSHZ3 TULP2 VAX1 VAX2 YY1 ZBED6 ZBTB12 ZBTB21 ZBTB3 ZBTB38 ZBTB41 ZBTB48 ZBTB5 ZBTB6 ZBTB7B ZBTB8A ZFP1 ZFP42 ZFP62 ZFP91 ZFTA ZFX ZFY ZIC1 ZIM3 ZNF112 ZNF12 ZNF124 ZNF134 ZNF136 ZNF140 ZNF17 ZNF180 ZNF182 ZNF213 ZNF221 ZNF223 ZNF235 ZNF239 ZNF253 ZNF257 ZNF273 ZNF274 ZNF287 ZNF296 ZNF311 ZNF329 ZNF333 ZNF366 ZNF37A ZNF385A ZNF385B ZNF397 ZNF416 ZNF417 ZNF419 ZNF425 ZNF433 ZNF44 ZNF443 ZNF462 ZNF467 ZNF493 ZNF500 ZNF517 ZNF521 ZNF528 ZNF541 ZNF554 ZNF555 ZNF557 ZNF558 ZNF561 ZNF565 ZNF582 ZNF585A ZNF600 ZNF610 ZNF611 ZNF618 ZNF628 ZNF629 ZNF641 ZNF66 ZNF672 ZNF688 ZNF696 ZNF697 ZNF701 ZNF709 ZNF724 ZNF727 ZNF729 ZNF746 ZNF76 ZNF763 ZNF765 ZNF77 ZNF776 ZNF780B ZNF784 ZNF791 ZNF80 ZNF814 ZNF816 ZNF827 ZNF829 ZNF845 ZNF853 ZNF879 ZNF90 ZNF98 ZSCAN2 ZSCAN21 ZSCAN22 ZSCAN23 ZSCAN9 ZXDB
Column: 7488708.f2.docx-6-ZIK1

Genes (272): AHCTF1 ANKRD30A ARID1A ARID4B ATF6 BLZF1 CARF CASZ1 CC2D1A CDIP1 CEBPZ CENPS CENPX CIC CIZ1 CLOCK CNBP CPEB1 CREBRF DACH2 DLX5 DMRT1 DMRTC1B DMRTC2 E2F1 E2F4 ELF3 ELF5 EPAS1 ESR2 ESRRB ESRRG ESX1 ETS1 ETS2 EVX1 EVX2 FAM170A FLI1 FOXF1 FOXI1 FOXK2 FOXL1 FOXN2 FOXP1 GABPB2 GATAD1 GATAD2A GBX2 GCM2 GLI2 GON4L GPBP1L1 GTF2IRD2 HELT HES6 HMG20A HMGA1 HMGB1 HMGXB3 HMX1 HNF4A HOXA4 HOXB5 HOXB6 HOXC5 HOXD12 HOXD13 HSF4 HSFX2 HSFX3 INSM2 IRF6 IRX1 IRX6 JARID2 JUND KIAA1549 KLF6 KRABD5 L3MBTL3 LBX1 LRRFIP1 LYAR MAF1 MIDEAS MITF MXD4 MXI1 MYF6 MZF1 NEUROG3 NFATC1 NFE2L2 NFIB NFIX NFKB1 NFRKB NFYA NHLH1 NKRF NKX2-6 NKX3-2 NME2 NPAS2 NPAS3 NR0B1 NR1D1 NR1D2 NR1I3 NR2C1 NR2E3 NR4A1 NR4A3 OLIG3 OSR1 PATZ1 PAXBP1 PBX1 PBX2 PBX3 PHB1 PHTF1 PKNOX1 PLEK PLSCR1 POU3F1 PPARA PRDM14 PRDM2 PRDM6 PREB PURA PURB PURG RAG1 RARG RBAK RBCK1 REPIN1 RERE RHOXF2B RUNX3 RXRB SALL2 SETBP1 SETDB2 SFPQ SIX4 SLC2A4RG SMAD4 SMARCAL1 SNAI2 SON SOX12 SOX15 SOX2 SOX9 SP8 SPZ1 STAT1 TAL1 TBX19 TBX21 TCF19 TCF25 TCF7 TEF TET2 TFAP2A TFAP2C THAP8 THYN1 TMF1 TP53 TTF1 TULP3 TWIST2 USF3 VSX1 XPA YEATS4 ZBED1 ZBED3 ZBED5 ZBTB2 ZBTB33 ZBTB35 ZBTB40 ZBTB7C ZEB1 ZFP30 ZFP82 ZFPM1 ZGPAT ZNF121 ZNF14 ZNF154 ZNF157 ZNF202 ZNF208 ZNF227 ZNF236 ZNF276 ZNF280A ZNF280D ZNF318 ZNF326 ZNF335 ZNF354C ZNF383 ZNF395 ZNF414 ZNF423 ZNF436 ZNF446 ZNF454 ZNF479 ZNF487 ZNF488 ZNF501 ZNF503 ZNF511 ZNF514 ZNF518B ZNF527 ZNF552 ZNF574 ZNF576 ZNF577 ZNF585B ZNF586 ZNF589 ZNF596 ZNF608 ZNF609 ZNF619 ZNF622 ZNF623 ZNF646 ZNF664 ZNF676 ZNF678 ZNF683 ZNF699 ZNF7 ZNF704 ZNF705G ZNF706 ZNF714 ZNF716 ZNF721 ZNF728 ZNF730 ZNF735 ZNF750 ZNF768 ZNF770 ZNF780A ZNF782 ZNF785 ZNF8 ZNF813 ZNF821 ZNF831 ZNF835 ZNF891 ZNFX1 ZSCAN16 ZSCAN25 ZSCAN26 ZXDC
Column: 7488708.f2.docx-6-AC105001_2

Paper: PMC8948606
